Paper: PMC10901737
Source: Rummagene, which extracts columns of genes from supplementary tables. Genes are given as human symbols even where the study used another organism, and not in the table's order.

Column: 41586_2024_7095_MOESM3_ESM.xlsx-Only_confirmed_candidates-SYMBOL; 41586_2024_7095_MOESM3_ESM.xlsx-Only_confirmed_candidates-Gene
Genes (8): CSF1 DOT1L FGF23 GUSB HCFC1 MYSM1 PARD3 PTCH1

Column: 41586_2024_7095_MOESM3_ESM.xlsx-Summary-SYMBOL; 41586_2024_7095_MOESM3_ESM.xlsx-Summary-Gene
Genes (39): APC CBS CSF1 CYP51A1 DOT1L EPHA2 FGF23 FGF3 FRAS1 GUSB H1-2 H1-3 HCFC1 HOXA13 HOXC13 IGF2R IRS1 KIAA1217 LEPR LRP6 MTHFR MYSM1 PAPPA2 PARD3 PAX3 PLXND1 POFUT1 PSEN1 PTCH1 RIPK4 ROR2 SELENOP SOX6 SP8 TACC3 TFPI THRB TRPV4 WNT5A

Column: 41586_2024_7095_MOESM3_ESM.xlsx-Hominoid-SNV-SYMBOL; 41586_2024_7095_MOESM3_ESM.xlsx-Hominoid-SNV-Gene; 41586_2024_7095_MOESM3_ESM.xlsx-Hominoid-SNV-HGNC_ID
Genes (33): CBS CYP51A1 DOT1L EPHA2 FGF23 FGF3 FRAS1 GUSB H1-2 H1-3 HCFC1 HOXA13 IGF2R IRS1 KIAA1217 LEPR LRP6 MTHFR MYSM1 PAPPA2 PARD3 PAX3 PLXND1 POFUT1 RIPK4 ROR2 SELENOP SOX6 SP8 TFPI THRB TRPV4 WNT5A

Column: 41586_2024_7095_MOESM3_ESM.xlsx-Hominoid-SNV-SpliceAI_pred_SYMBOL
Genes (7): DOT1L FRAS1 IGF2R KIAA1217 LEPR PAPPA2 POFUT1

Column: 41586_2024_7095_MOESM3_ESM.xlsx-Hominoid-coding_insertion-SYMBOL; 41586_2024_7095_MOESM3_ESM.xlsx-Hominoid-coding_insertion-Gene; 41586_2024_7095_MOESM3_ESM.xlsx-Hominoid-coding_insertion-HGNC_ID
Genes (6): APC HOXC13 IGF2R PAPPA2 PSEN1 TACC3

Column: 41586_2024_7095_MOESM4_ESM.csv--SYMBOL; 41586_2024_7095_MOESM4_ESM.csv--Gene; 41586_2024_7095_MOESM4_ESM.csv--HGNC_ID; 41586_2024_7095_MOESM5_ESM.csv--SYMBOL; 41586_2024_7095_MOESM5_ESM.csv--Gene; and 1 more
Genes (139): APC AXIN1 BMP4 BMP5 BMPER BMPR1A BMPR1B CBS CCN2 CDX1 CDX2 CEP57 CER1 CHUK COL2A1 CSF1 CTNNB1 CYLD CYP26A1 CYP51A1 DACT1 DLL1 DLL3 DOT1L DVL2 DVL3 EPHA2 FGF10 FGF23 FGF3 FGF4 FGF9 FGFR1 FGFR3 FRAS1 FZD7 G3BP1 GDF11 GJB2 GUSB H1-2 H1-3 H1-4 HCFC1 HES7 HFE HOXA13 HOXB13 HOXC13 HOXD13 IGF2R IHH IRF6 IRS1 JDP2 KIAA1217 KRAS KRT14 LEPR LFNG LIN28A LIN28B LMX1A LRP6 MAP3K7 MEOX1 MEOX2 MESP2 MFN2 MSGN1 MSTN MTHFR MYC MYSM1 NANOG NDFIP1 NKX3-2 NOG NOTO NPPC NPR2 NRAS NSDHL PAPPA2 PAPSS2 PARD3 PAX1 PAX3 PCSK5 PGK1 PHEX PLXND1 POFUT1 POLE3 POR PORCN PRICKLE1 PRKAR1A PSEN1 PTCH1 PTF1A PTK7 QKI RIPK4 RIPPLY2 ROR2 RPL24 RPL31 RPL38 RPLP1 SCUBE3 SELENOP SESTD1 SFN SLC13A1 SMN1 SOX5 SOX6 SOX9 SP5 SP8 SSBP3 TACC3 TBX6 TBXT TCF15 TFPI THRA THRB TRIP13 TRPV4 TWSG1 VANGL1 VANGL2 WNT3A WNT5A XRCC2 ZBTB16 ZIC3

Column: 41586_2024_7095_MOESM4_ESM.csv--SpliceAI_pred_SYMBOL
Genes (72): APC BMPER BMPR1A BMPR1B CDX1 CEP57 CSF1 CTNNB1 CYLD CYP26A1 DACT1 DLL3 DOT1L DVL3 FGF9 FGFR3 FRAS1 FZD7 G3BP1 GDF11 HFE HOXC13 HOXD13 IGF2R JDP2 KIAA1217 LEPR LFNG LIN28A LIN28B MESP2 MFN2 MSGN1 MYC NANOG NDFIP1 NOG NOTO NPR2 NSDHL PAPPA2 PAPSS2 PAX1 PCSK5 PGK1 PHEX POFUT1 POR PORCN PRKAR1A PSEN1 PTF1A PTK7 QKI RIPPLY2 RPL31 RPL38 RPLP1 SCUBE3 SFN SMN1 SOX9 SP5 TACC3 THRA TRIP13 TWSG1 VANGL1 VANGL2 WNT3A ZBTB16 ZIC3

Column: 41586_2024_7095_MOESM5_ESM.csv--SpliceAI_pred_SYMBOL
Genes (64): APC BMPER BMPR1A BMPR1B CDX1 CEP57 CSF1 CTNNB1 CYLD CYP26A1 DACT1 DLL3 DOT1L DVL3 FGF9 FGFR3 FRAS1 FZD7 G3BP1 GDF11 HFE HOXC13 IGF2R JDP2 KIAA1217 LEPR LFNG LIN28A LIN28B MFN2 MYC NANOG NDFIP1 NOTO NPR2 NSDHL PAPPA2 PAPSS2 PAX1 PCSK5 PGK1 PHEX POFUT1 POR PORCN PRKAR1A PSEN1 PTK7 QKI RIPPLY2 RPL31 RPL38 SCUBE3 SMN1 SOX9 TACC3 THRA TRIP13 TWSG1 VANGL1 VANGL2 WNT3A ZBTB16 ZIC3

Column: 41586_2024_7095_MOESM6_ESM.csv--SYMBOL; 41586_2024_7095_MOESM6_ESM.csv--Gene; 41586_2024_7095_MOESM6_ESM.csv--HGNC_ID
Genes (140): APC AXIN1 BMP4 BMP5 BMPER BMPR1A BMPR1B CBS CCN2 CDX1 CDX2 CEP57 CER1 CHUK COL2A1 CSF1 CTNNB1 CYLD CYP26A1 CYP51A1 DACT1 DLL1 DLL3 DOT1L DVL2 DVL3 EPHA2 FGF10 FGF23 FGF3 FGF4 FGF9 FGFR1 FGFR3 FRAS1 FZD7 G3BP1 GDF11 GJB2 GUSB H1-2 H1-3 H1-4 HCFC1 HES7 HFE HOXA13 HOXB13 HOXC13 HOXD13 IGF2R IHH IRF6 IRS1 JDP2 KIAA1217 KRAS KRT14 LEPR LFNG LIN28A LIN28B LMX1A LRP6 MAP3K7 MEOX1 MEOX2 MESP2 MFN2 MSGN1 MSTN MTHFR MYC MYSM1 NANOG NDFIP1 NKX3-2 NOG NOTO NPPC NPR2 NRAS NSDHL PAPPA2 PAPSS2 PARD3 PAX1 PAX3 PCSK5 PGK1 PHEX PLXND1 POFUT1 POLE3 POR PORCN PRICKLE1 PRKAR1A PSEN1 PTCH1 PTF1A PTK7 QKI RIPK4 RIPPLY2 ROR2 RPL24 RPL31 RPL38 RPLP1 SCUBE3 SELENOP SESTD1 SFN SLC13A1 SMN1 SMN2 SOX5 SOX6 SOX9 SP5 SP8 SSBP3 TACC3 TBX6 TBXT TCF15 TFPI THRA THRB TRIP13 TRPV4 TWSG1 VANGL1 VANGL2 WNT3A WNT5A XRCC2 ZBTB16 ZIC3

Column: 41586_2024_7095_MOESM6_ESM.csv--SpliceAI_pred_SYMBOL
Genes (97): APC AXIN1 BMP4 BMP5 BMPER BMPR1A BMPR1B CBS CDX1 CDX2 CEP57 CHUK COL2A1 CSF1 CTNNB1 CYLD CYP51A1 DACT1 DLL3 DOT1L DVL3 FGF3 FGF9 FGFR1 FGFR3 FRAS1 FZD7 G3BP1 GDF11 GUSB HFE HOXC13 HOXD13 IGF2R IRS1 JDP2 KIAA1217 LEPR LFNG LIN28A LIN28B LMX1A LRP6 MAP3K7 MEOX1 MEOX2 MFN2 MSTN MTHFR MYSM1 NANOG NDFIP1 NOTO NPR2 NSDHL PAPPA2 PAPSS2 PARD3 PAX1 PAX3 PCSK5 PGK1 PHEX PLXND1 POFUT1 POR PORCN PRICKLE1 PRKAR1A PSEN1 PTCH1 PTK7 QKI RIPPLY2 ROR2 RPL31 SCUBE3 SESTD1 SLC13A1 SMN1 SMN2 SOX6 SOX9 SSBP3 TACC3 TFPI THRA THRB TRIP13 TWSG1 VANGL1 VANGL2 WNT3A WNT5A XRCC2 ZBTB16 ZIC3
